Paper: PMC10701773
Source: Rummagene, which extracts columns of genes from supplementary tables. Genes are given as human symbols even where the study used another organism, and not in the table's order.

Column: MOL2-17-2603-s010.xlsx-Supplementary_Table_1-Target_protein
Caption: antibodies used for immunohistochemical analysis, dilution factors, and vendor information are available in Table **S1**  Table S1. Antibody list for immune and CTA profiling by immunohistochemistry. All antibodies used for tissue profiling and research resource identifier (RRID), catalog information, and dilution are listed. Table S2. Number of positive cases per CTA and histological subtype. The number of positive cases (protein score ≥ 1) by histological subtype per CTA is listed. Please note: individual cases express several CTAs. Number of annotated cases from TMA for each CTA, n = 310. Table S3. CTA protein expression and mutational status in all NSCLC patients. For each CTA, the protein expression status (protein score ≥ 2 = high vs. protein score 0–1 = low) was tested against mutational status in all NSCLC patients by Fisher's exact test. Significant p‐values and FDR‐adjusted p‐values cases are highlighted in green. Table S4. CTA protein expression and mutational status in adenocarcinoma patients. For each CTA, the protein expression status (high vs. low) was tested against mutational status in adenocarcinoma patients by Fisher's exact test. Significant p‐values and FDR‐adjusted p‐values cases are highlighted in green. Table S5. CTA protein expression and mutational status in squamous cell carcinoma patients. For each CTA, the protein expression status (high vs. low) was tested against mutational status in squamous cell carcinoma patients by Fisher's exact test. Significant p‐values and FDR‐adjusted p‐values cases are highlighted in green. Table S6. CTA protein expression and estimated tumor mutational burden. An estimated tumor mutational burden was calculated, and the average mutational burden between patients with high or low CTA expression was evaluated with a t‐test. Significant p‐values and FDR‐adjusted p‐values cases are highlighted in green. NA = not applicable. Table S7. CTA protein expression and clinical data. For each CTA, the protein expression status (high vs. low) was tested against clinical criteria (histological subtype, gender, WHO performance score, age category, smoking status, and tumor stage) by Fisher's exact test. Significant p‐values and FDR‐adjusted p‐values cases are highlighted in green. Table S8. Cox regression analysis. Detailed information for Cox regression analysis in Fig S7. N = 308 patients for all analyses. Significant p‐values are highlighted in green  Click here for additional data file
Genes (14): MAGEB2 TKTL1 CD163 DPEP3 FOXP3 MAGEC2 SDC1 EZHIP MAGEA4 PAGE1 CD8A PRAME CD4 CD274

Column: MOL2-17-2603-s010.xlsx-Supplementary_Table_3-CTA; MOL2-17-2603-s010.xlsx-Supplementary_Table_4-CTA; MOL2-17-2603-s010.xlsx-Supplementary_Table_5-CTA; MOL2-17-2603-s010.xlsx-Supplementary_Table_6-CTA_Gene; MOL2-17-2603-s010.xlsx-Supplementary_Table_7-CTA
Genes (8): PRAME DPEP3 PAGE1 MAGEC2 MAGEB2 EZHIP MAGEA4 TKTL1
